Gene lists read by software from the paper's tables and supplementary files (Rummagene). Names were converted to human gene symbols, whatever the organism studied; row order is not kept.

Genes (9): DKK1, GOLM1, AR, SPP1, ACE, AFP, GPC3, KIF1B, JUNB
Column: mmc1.docx-9-Genes_mentioned
Caption: Supplementary data 1

Genes (5): AR, AFP, JUNB, ESR1, SPP1
Column: mmc1.docx-9-Included_in_our_identified_69_HCC_biomarkers
Caption: Supplementary data 1

Genes (69): CFL1, AR, NES, CLEC4M, ARL4A, ABCC4, JUN, ATF3, ZBTB33, EGR1, EGR2, GATA3, ETS2, SPP1, SH2D3C, TRIB1, CDH13, EBI3, MRGPRF, PDIA6, ARHGAP11A, E2F2, DNMT1, NEK6, ETV4, WNT11, EGR3, ESR1, ADM, COL4A2, CDK4, CCNO, DCN, POLR1G, NOTUM, E2F7, CDK2, CDKN2C, ACSL1, GJC1, GADD45B, CDK6, AKR1C3, NR1H3, TRAP1, RASA4, FOSL1, FGF13, SORBS3, FOS, LPAR6, TSPAN1, JUNB, ARPC5, HEY1, PRRT2, SPRY2, E2F1, HOXB7, CDKN2A, CDH2, DNMT3B, CDK5, PTH1R, LEF1, DNMT3A, AFP, AKR1C1, CHST4
Column: mmc1.docx-11-Gene_Symbol; mmc1.docx-21-Genes
Caption: Supplementary data 1

Paper: PMC8715301
